Paper: PMC5560753
Gene lists read by software from the paper's tables and supplementary files (Rummagene). Names were converted to human gene symbols, whatever the organism studied; row order is not kept.

Column: pgen.1006938.s005.xlsx-Common_ADC_vs_SCC_DEGs-ID
Caption: and LUSC, with 1733 genes that were common in both comparisons (S2 Fig and **S1 File**)  ADC versus SCC differential gene expression data.(XLSX)  Click here for additional data file
Genes (1628): FAT2, FXR1, GLI3, CA3, PNPLA7, MFAP2, IPPK, KLHL21, PFKFB2, S100A7, SLC17A9, SLC49A3, ALOX5, SPATA13, CEMIP2, PADI3, SYNE4, CHODL, ARSI, FOXA2, RNF217, MYRF, COPZ2, FAM221A, CDH5, KDELR3, HCAR2, SEL1L3, BSPRY, CXCL5, ZNF185, ATP1B3, SLC60A1, NTRK2, NGFR, ACSM3, TMEM163, TENT5C, HR, SH2D4A, VSNL1, FMN1, STON1, PCSK1N, SVIP, ST6GALNAC2, ADGRF1, PPP1R13L, LRATD2, KIF3C, DSP, A4GALT, UNC5CL, BEX3, IGSF9, S100A3, ZSCAN16, WNT3A, DNAH17, RNF213, BMF, ZNF860, KREMEN2, GIMAP6, PLLP, ENPP4, TMEM178B, PDZK1IP1, IGSF3, NR5A2, C9orf152, MSH6, TNFSF13, SMIM31, CALB2, ADRA2A, HPN, TM4SF18, TJP3, ITPRIP, SLC44A4, PNKD, SLC37A2, CCDC186, TNFRSF10C, RGL3, FMO5, DGKG, GDF15, ANO5, DMBT1, PROC, SLC39A2, CLDN1, MAGIX, SLC6A15, TSPAN8, TPD52L1, YBX3, TEK, HOXD13, LPIN2, ARHGEF4, CLDND1, HLA-DMA, SERPINE1, MLLT11, SLC26A1, HEPHL1, SOSTDC1, NTN4, FGD1, USP31, TFPI, FLG, PNPLA2, SACK1D, ERBB2, EPHA10, TWIST1, SDSL, DNAH6, SIAH2, ARHGEF15, ETNK2, APCDD1L, GRHL3, LHX5, ARFGEF3, ZNF124, COXFA4L3, CDC42SE2, GRHL1, CHST14, MCM5, DST, PANX2, CEP19, ADCY2, TMEM237, BCL7A, ONECUT2, TMEM40, ENC1, GSTA4, TMEM63A, SPATA6, HOXD11, ADCY4, PIGR, P2RY1, DENND1C, APBB1IP, SGSM1, SOX15, HAP1, SPRR1A, RYR1, GJB4, RPS6KA3, LTB4R2, ZNF69, IVL, B3GNT6, MANEAL, PLEKHG5, CACNA2D2, FFAR4, RND1, TMEM176A, NRG1, ARHGAP26, SPEG, TRIM29, TENT5A, PKMYT1, KLF2, TRIM7, ICAM2, TNS3, RFK, FYTTD1, EFNB1, CCRL2, PHF24, NEK6, KCNQ1, VIL1, PRR15L, CLDN12, FST, HGD, LRRC75A, KRT10, TRIM36, APOBEC3A, CLCA2, DIPK2A, AP3B2, ERC2, RIMS2, PPP1R14C, ALDH3A1, WNT5A, TMEM158, TSLP, CACNA2D3, EMB, SGK1, BCL2L15, ERICH5, CAPS, UNC13B, TOX3, ATP2C2, HK1, ACBD4, RARA, TCN1, PSCA, SOX7, MFSD6L, FAM81A, EXOC6B, IGFL2, ANXA11, SMPDL3B, PRIMA1, TMEM220, DDAH1, QPRT, SQLE, AK7, FZD4, KCNK15, SCD5, DNAJC12, GDPD5, COL5A3, TNFRSF11A, TSKU, HSPA4L, CXCL2, MYO6, SRRM3, CLDN3, TMTC1, ZC4H2, NSG1, CRMP1, MYRIP, IL1A, JAG1, AGR2, LIPH, SULF2, TMEM116, TNFRSF18, CARNS1, SCPEP1, SERPINB6, ANXA8, TINCR, VAX2, C12orf56, CCPG1, C1GALT1, FZD6, ME3, TAS1R3, DNASE1, RAB6B, ARHGEF26, ARMH4, OSGIN1, AGR3, BTBD8, CLDN9, PRICKLE4, GAP43, TNFSF15, CXCL16, FOXJ1, CCNA1, DOK7, FANCE, TMEM106A, COXFA4L2, TACSTD2, KRT14, RARG, GRIP1, PLA2G4E, IL1RAP, TIAM1, SMCO4, KCTD14, PTPRD, PCDH12, DOK4, NCOA7, TRPV3, CEACAM1, PGPEP1, C2CD4B, MTMR1, CA12, CD63, EFCC1, MS4A2, LHX2, LRP12, ARL4D, TPST1, DNAJB5, FAM174B, HS3ST3A1, LEF1, MYCL, DECR2, MUC13, RAB15, CCDC170, ATP2A3, FGFRL1, F10, TNC, SPRY4, ZNF33A, MTCL2, NT5M, SNAI2, PHETA1, MT1X, COL23A1, LGALS4, FAM131C, SBSN, RGS3, ABCD3, GOLT1A, GPRC5C, CENPH, FGFBP1, NIPAL4, TOB1, RGMA, CFI, SMPDL3A, VSIG2, JSRP1, ANKRD18B, MMP10, HCAR3, XCL1, ROR2, GBP6, SULT1A2, TNNC1, NECTIN4, PREX2, PTGR1, CGN, CKAP4, DRC10, STOX2, HNMT, IFITM2, SLC19A3, CDK5R1, RARB, SLC25A45, CNTNAP3, DAGLA, ICA1, DNAH7, SH3BGRL2, JARID2, ELFN1, FUT2, KCTD11, AKR1C3, MN1, TRIM31, NPFFR1, CNBP, IL12RB2, GNGT1, CLDN2, CPM, EDNRB, FOXE1, MSMB, DIP2B, BKGD, PPFIA4, KCNA3, VWA2, PGAP6, SLC16A4, GALNT5, LASP1NB, BANK1, MISP3, LPAR3, IFI27L2, LCN12, GNA15, MLF1, TMEM238, GBP3, TFAP2A, GRB14, ROBO4, NDRG1, ABCB1, GPC1, PIANP, CDH8, SACK1G, SLC6A14, KLHDC7B, SERPINA1, GAS2L1, FNIP2, LLGL2, SLC44A3, MED12L, POMC, IL36G, FAM110A, MKRN2OS, PLEKHS1, HOXB6, S100A8, HIF3A, SERPINB3, SYBU, RND2, DSE, PGAM1, FLYWCH1, SERPINB4, PGGHG, MUC5B, DLL4, ZFHX4, GPRIN3, MAGI1, ZNF639, FBXO27, FABP5, ACTL6A, SACK1F, RIPK3, OSBPL7, ZNF620, RHBDL3, SLC43A1, MPPED2, SEZ6L2, LTBP1, SLAIN1, KDR, RASSF9, SLC3A2, PTPRB, SIPA1L2, BCL11A, SEMA4G, SLC25A20, CD93, SLC52A1, LAYN, TFF3, ARHGAP23, CRYAB, GM2A, DAPK2, SOWAHC, TMF1, NPBWR1, SLC26A9, HSH2D, MGAT4A, LAMA1, SLC1A3, ALDH3B1, COBL, PNMA2, FZD10, CATSPERB, XG, DUSP9, RFC4, RAB17, DCUN1D1, AMOTL1, SPDEF, ZNF750, JCAD, S100A12, FAM149A, REPS2, NTF4, GPNMB, KBTBD12, PTHLH, PRKAB1, CADM4, GJB1, SPIRE2, SPNS2, CCDC8, NMB, CYP2B6, SEMA6D, KBTBD11, SPINK1, FZD5, BCAS1, DAPL1, PIK3CA, PDXDC1, CROT, BCHE, SACK1B, PARP15, STC2, LFNG, CCDC68, DENND2D, BCO1, B4GALNT4, WFDC2, TTLL12, PEDS1, FOXA3, ACE, GABRE, GHR, TFAP2C, FJX1, PRDM16, PAK6, TTC21A, TMPRSS11D, MMP13, HRAS, HKDC1, HNF4G, TSPAN12, SLC17A5, EIF4EBP1, PPP1R14D, KRT31, PTPRZ1, NPTX2, P4HTM, PLEKHA6, PSMD2, SCARA3, DMKN, PTPN14, CEACAM5, MAPKBP1, OLFML2A, PGLYRP3, SLC6A11, CASP10, CAPN8, MAPK12, ADAM23, FCGBP, PFN2, NTN1, HOXD10, PPP1R9A, FZD7, SLC27A2, SORBS2, OLFM2, AP2M1, SLC1A7, KIF21B, CREB3L1, UCHL1, SLC2A13, RPA1, DPP4, USH1G, TSPAN13, LAMC2, PIR, ARTN, MKRN3, SLC4A8, CFAP251, CHST2, FABP4, NOXA1, ANXA9, SLC16A5, SLC12A7, PCYT1B, FAM47E, RAP1GAP, PGC, GPRC5A, S100A4, ESM1, RYR3, WASF1, HS6ST1, SEC11C, SESN3, ZFHX2, SLC6A12, NUAK1, TBXAS1, GJB6, ANXA1, STS, DYNC1I1, FNBP1L, GCNT3, KMT5A, PHLDB2, ANTXR2, SNX31, ACAP2, CTSS, PITX1, FBXO45, ATRNL1, PRNP, NRXN2, SLC67A1, MID2, PLA1A, DGKA, CABP4, MAP6D1, MARK1, CBX2, PRKCA, CMTM4, GLIS3, PDGFD, LGALS7, SLCO3A1, ARSL, IRX4, ACP7, NKPD1, HES2, BACH2, COL27A1, HABP2, DUSP4, NAA20, UBXN10, PECR, BIN1, SMPD3, UBXN7, NNAT, CDCA4, SCN9A, WWC1, DSC2, SPRING1, CACNA1B, SLC7A5, STAR, ZNF365, ABCC6, VPS13C, ITGB8, DDB2, TTC39A, CPD, TMEM92, SLC2A1, TGM5, ADCY6, PCDHGC3, ADAMTS20, GNA14, SLC46A3, HSPA2, IL17RB, C2, KLRB1, CYP3A5, RBP7, USP5, TPBG, CD109, MAPK6, SHROOM2, HOXD8, KANSL1L, SACK1E, NFE2L2, PLA2G4B, NDNF, TWIST2, ARHGAP29, ARK2C, C1QL1, CD44, HNF1B, KIAA1549L, DENND3, TM4SF19, CNTN1, KCNN4, SERPINB7, CLEC14A, TENM4, BATF2, ANPEP, NCS1, ST6GAL2, RAET1L, JADE1, LRRC4, SACK1C, SLC51A, CENPP, MUC5AC, WFDC1, ASTN2, MYH11, ZSWIM5, TRABD2A, MTMR11, ATP11A, CERS3, SLC35C1, SMIM22, GFOD1, COL4A6, C2CD4D, CNTD1, VWA7, CFB, SHOX2, CPLX1, NCMAP, DUSP14, PTP4A2, HAS3, TMEM17, UPK1B, PGBD5, SGK2, FAIM2, GOLM1, CDHR1, LYZ, FHOD3, TRPV4, PARD6G, VAV3, FGF18, TGFBR2, CENPW, PGLYRP4, KRT18, OVGP1, SLFN12L, TMEM154, KRT15, TUBB6, GFPT1, NRM, IGF1R, SLC43A3, COL4A5, MUCL3, PLA2G10, ARRDC2, SPHK1, PTPRJ, MLPH, AKR1B10, AHNAK2, NCK1, SDK2, GAPDH, FUCA1, CACNA1D, PRRG4, FRMD6, MYO15B, ADAM17, CHRNB4, ZNF436, HOMER3, IBTK, ARL10, CHAD, DLX5, RAB38, THSD1, CLSTN1, IQGAP2, RGS12, MCF2L2, CLMB, RNF128, MAPK11, TCTA, HID1, SCCPDH, DCDC2, FAM177B, SV2A, KRT17, HCAR1, DEPTOR, TMTC3, PERP, TRO, DZIP1, GSTM2, CXXC5, TRNP1, RASGRP3, PGD, CNIH2, TUB, HECW2, HTR1D, CLDN18, DSG1, GCLC, FICD, LTO1, TMC5, MAPK10, SPOCK3, LCN2, BEND6, GALNT7, ZBTB7C, ACKR3, ARHGAP6, GJB5, MYO5A, SLC9A9, RAP2B, XK, ROR1, ZNF658, SLC41A2, RASEF, PROM1, SLC6A8, RAB19, PPP1R1B, NR3C2, EGFL6, SERPINB5, GAL3ST1, GSDME, SSTR1, CFAP20DC, CCDC190, NFE2L1, ERVMER34-1, MICAL2, TESMIN, LMTK1, SH3KBP1, ATP1B1, TMEM125, VWA5A, GRID2IP, WNT10A, CDC42EP5, KRT75, SERPINB13, PPP2R2B, SLC39A8, ENTPD8, ABCC1, SLCO1A2, NKX3-1, NUMBL, UGT1A6, FAM110C, GPR156, CHST7, INPP5D, CPS1, SLC25A35, HTR7, GAREM2, KIF7, RNASE4, PLAAT4, SLFN13, UGT1A7, PLCL2, CRYM, SYPL1, ANKRD36C, GALNT12, GAB2, TOR4A, BMP4, CLDN16, CRACR2B, RASGRF1, SH2D5, GUSB, CTSH, NXPE3, ACO1, NDE1, AOC1, KLK10, ADGRE5, DMRTA2, CYB5R2, CCR4, MACROH2A2, SYT13, PLCH2, GDPD1, CBR3, IDNK, C16orf54, SELENBP1, CAPN5, TMPRSS3, TMEM132A, JAKMIP3, PLS1, FOXP4, CYSTM1, VANGL2, SLC5A1, IYD, JAG2, CALML5, GLI1, B3GNT7, GPR15LG, LGALS3, APOD, LYLDT1, CLIC5, ABCA13, TMEM139, ENTREP1, OTULINL, P2RX4, SULT1C2, CD2AP, PPP4R4, CA13, RHOU, NRCAM, CORO1C, LYPD3, ZNF608, XKR9, ARHGAP44, DSG3, ZNF493, SMO, PRSS8, SGMS2, FRMD5, PGAP1, FBN2, STON2, DDIT4, GPR27, STARD10, DNAJC15, TCHH, SLC1A4, PPP1R3G, MVP, PLAAT1, PTGER2, SLC18A2, IGSF11, NFATC2, POPDC3, C1orf74, LZTS3, TMEM79, KLHL35, KAZN, KCNG1, ALPK3, MMP15, B3GNT5, SEMA3E, GYG2, C4BPA, GPR87, ERBB3, KLHDC7A, ARHGEF25, WDR53, BCL11B, DUSP8, SUCNR1, SH3BP1, SH3GL3, PRSS2, NPL, NKAIN2, NRGN, BHLHA15, CRKL, RHOV, GCLM, RPS6KA2, KIF12, LPAR6, MAP1B, NR4A2, SLC6A20, EPHB6, GCA, C22orf23, DHX36, KLRG2, GPR35, PHYH, TGM2, REEP6, OCLN, ARHGAP42, PLA2G3, AEBP2, CPA4, AGPAT2, SHROOM3, CSTB, PAPSS2, RNF7, CFAP91, TENM2, ACSL5, KPNA7, MSC, PLAAT3, MROH6, RAMP1, GIPR, IFFO2, E2F5, RAB20, TMEM144, TSPAN3, CAMK2N1, GPR160, SLCO2B1, CABLES1, ARHGAP28, ZNF852, ABTB3, YPEL2, DVL3, UNC13D, VSIG1, RNASE1, DPF1, PAFAH2, BNC1, MCC, SUSD4, RAPGEF2, VLDLR, HSD17B1, PRR29, BDNF, PBLD, DRC11, MTSS1, TSPAN18, RAB37, TTC7B, CCDC200, NTS, TP53AIP1, DYNLT2B, NDRG4, PAG1, CAPNS2, BBOX1, GALE, MS4A8, CFTR, LIF, KRT1, DENND2C, CHKA, TPK1, STEAP1B, ZMYND15, ZNF366, ACP6, ZNF239, ERLN, CELSR2, NAT1, FBXO43, CTSE, PTMS, FAM107B, POPDC1, ADGRF5, ZNF708, MIF, AFF2, FGFR3, LACTB2, SPATA6L, PRRT2, RGS5, LY6G5C, ELOVL4, GCC2, XXYLT1, LTB4R, CLDN7, SPRY1, RBM47, USP54, PDK4, APOBEC3C, AMTN, CRIP1, SLC37A1, MST1R, STARD5, ZNF385A, TNFSF10, LDB2, CITED4, ELAPOR1, ATP10B, BEX2, KRABD3, KAZALD1, PLEKHB1, MUC3A, WDHD1, NOSTRIN, RSPH1, GLB1L2, ZC3H12D, EPHX4, THBD, ANKRD33B, MYO7B, REEP4, COL7A1, IL20RB, RNF125, CEP97, F2RL3, HHLA2, TMPRSS2, MGLL, SNAPC1, ADA, NALF2, VEPH1, RALGPS1, CDC42BPA, HDGFL3, MEGF10, NAV1, MDGA1, DNALI1, PTGFRN, F5, CLDN4, ATP7B, FEZ1, GCNA, AHCYL2, GALM, NEK5, TSPAN7, ULBP2, WDR47, CES1, OXGR1, KEAP1, FAM234B, DISP1, EPHA7, SLC47A2, PIERCE2, ARRB1, CYP4V2, TENT5B, ITPKA, GPR161, GALNT13, WDFY2, S100A2, CIMAP3, TENM3, FAM181B, HOXD9, AKR1C1, ADM, SNCA, KIF9, MMEL1, PAQR8, TSHZ3, C2orf15, FHIT, SP5, EHD3, ARHGAP18, VSTM2L, NOS3, SCARF1, KIAA0930, PAX9, MAF, SLC2A9, PRKX, P3H2, ASL, MCM2, NELL2, CRACDL, CXCR3, ADD2, PINLYP, GK, SLC12A2, GSDMC, GRAMD1B, BATF, WNT9A, KRT7, HILPDA, INKA1, IFI16, ASB9, SDC1, FBP1, FGF11, ZDHHC8, JMJD7-PLA2G4B, ASRGL1, SLC4A3, GUCY2C, SIGIRR, RPL39L, SOX2, DOK1, SYT14, KCNK3, CSPG4, SLC35A1, CALML3, B4GALNT1, HSD17B11, GRHL2, B3GNT3, PLAC9, DLK2, AMY2B, MSRA, ABCC5, SIAE, KRT16, AKR1B15, NXPH4, TPI1, CDH13, PNCK, PRR4, FHL5, MTHFR, NALF1, IRF6, YEATS2, GLTP, PTPRS, FAM43A, TBX1, DUSP7, CLIC6, COMMD2, CLDN23, RGS20, SRGAP3, RASSF7, ACTL10, LMO7, PPP2R2C, CNTN5, DTX4, CDK2AP1, SHROOM1, KCNJ11, CYB561D2, CYP4F11, KRT6A, FOXN1, TMEM53, MISP, RNF152, RBP1, GJA3, TXK, SFN, MAP7D3, TLCD4, TPCN1, REEP2, MRPL36, KSR2, SIDT1, LDLRAD3, DRC9, CYP4F3, COL17A1, ALOXE3, UCP2, GKAP1, KLC3, KCTD15, CTH, PPFIA1, SFTA2, C1orf210, CORO6, TMCC2, TPRG1, SDK1, HEY1, ZNF763, IRX6, LRRC31, PALLD, GJA1, AGT, RDH16, SLC38A2, GJB2, ANG, ADAM12, PDE4C, FRMD3, ERN2, PCYT1A, NRN1, SLC5A9, KCNK5, PKP1, FNDC3A, SRPK3, DPYSL4, PLA2R1, SLC7A8, H1-10, TMEM176B, LONRF3, PLEKHG3, GGT1, ERN1, RPL35A, ADAM28, LY6D, AKR7A3, SYNGR1, FGD4, NUDT13, ADH7, CLDN8, SUSD1, KLHL13, BMAL2, S100A11, AKNA, CHDH, PDPN, PLXNA1, CTTNBP2, METTL8, TMEM45A, PCDH19, ABHD14B, DNAAF4, MACC1, S1PR5, TSPAN15, DEGS2, CAPN9, IGFL1, CELSR3, RNF168, HPGD, CSF3R, HSPB1, TMEM98, MNX1, FAM3B, NOS1, ZNF469, RGN, GDNF, PRKCD, EMILIN3, TMEM45B, SOX21, ZBTB20, CYP27A1, RAG1, DHCR7, FOLR1, FAAH, KIF13B, CD302, BMP7, SFRP1, GNB1L, PALM3, GNAI1, NSUN7, STK39, SCML4, ASPRV1, ALDH3B2, TBC1D30, ZFYVE28, SRCIN1, SUCLG2, PGF, PTPRH, ABCC3, MMP24, SNTB1, TMC4, RNASE7, IL36RN, PRXL2A, SPRR1B, FSCN1, GLI2, ME1, PARP4, MICALL1, YWHAQ, C1QTNF12, SLC13A5, FREM2, DNAJC22, TMT1B, RHOF, RPH3AL, NOTCH3, PCDH1, PTPRG, FRZB, GMPS, PKIB, DAPK1, SLC7A11, C2orf72, DGKD, CCR2, RHPN2, RAET1G, PIEZO2, TP73, RANBP17, TESC, TBX18, AZGP1, KL, CD55, ACHE, S100P, FDXR, ARHGAP12, RALGAPA2, DLX6, SERPINE2, FRRS1, SCIN, LTK, MCU, ASPHD1, GPR39, CMTM8, ZMYND12, C21orf91, SLCO2A1, CADPS2, SRSF12, ACAA2, AK9, EPCAM, CCDC125, TP63, ADAP1, UCN2, ZBED2, SRXN1, C4BPB, SLC1A1, INSYN1, LRRC8A, FN3K, SLC20A2, EFS, GHDC, TMEM62, TC2N, AJUBA, DSC3, WNT2B, QPCT, NPR3, KRI1, ESAM, GSTM3, NUDT11, SERTAD2, PIGX, NOX1, GATA6, CSRP2, WDR54, THOC3, ARHGEF38, CEACAM6, KLK8, LARP6, PLCH1, CDH3, SH3RF1, TP53I11, RORC, SYTL2, WNT7B, RPS27L, EN1, PCDHAC2, FUT6, KRT5, LRG1, CSTA, ABCA12, GABRQ, WNT10B, GJB3, VILL, NEFL, ADAMTSL2, PTN, PARD6B, NMNAT2, ST6GALNAC1, EDARADD, SLC12A6, ZNF91, NECTIN1, S100A9, DOCK5, AQP5, ADGRG6, ANO1, BTD, RILP, AQP7, MUC1, FCGRT, GPD1, ACY3, ARSD, MYO5C, KRT6B, MSLN, FA2H, NAP1L2, ASB2, OLFM1, BICD2, PRKCZ, HOXC13, ATP8A1, MFNG, PTPRN2, VWA3B, PARD3B, HOXA4, PLEKHA7, EGFR, ALOX12, DNM3, DMRT2, SEMA3B, SPAG1, RAB11FIP4, ZNF486, MACROD2, ACE2, SLC4A4, CACFD1, SPNS3, CD9, BIRC3, C3, GPRIN2, KCTD1, GINS3

Column: pgen.1006938.s006.xlsx-EAC_vs_ESCC_Diff_Methylation-Gene_Symbol
Caption: and LUSC, with 346 CpG sites in common between the comparisons (S2B Fig and **S2 File**)  ADC versus SCC differential DNA methylation data.(XLSX)  Click here for additional data file
Genes (723): EIPR1, ZC3H7A, GPR83, RELN, RPS6KA1, PFKFB4, ERGIC1, VSTM4, WNT5B, LRIG1, SND1, GSDMC, ADPGK, AOPEP, MACROD1, KCNQ5, AGR3, ANPEP, HDAC4, VPS13D, ITPR3, GLYCTK, MACF1, LGALS4, CACHD1, SFSWAP, MAP7, IRF8, CEP68, POU2AF1, CALML3, GUCA2A, SF3A2, EPAS1, CMBL, NKAIN2, JPT1, WNK4, DCPS, LGR4, VGLL4, CALD1, LRCH1, GUCA2B, RAB11FIP4, C4BPB, EHD2, RCOR1, HECA, RIMS2, ODC1, TOP1MT, GRN, EOMES, PTGDR2, HK2, PIGS, SHANK2, CORO7, PSMB7, HAGH, CLXN, PLEKHS1, S100A3, HNF1A, THSD4, ZFPM1, KCNQ1, DPYSL2, SHQ1, ZNRF2, HCAR1, PLEKHH3, ITPRIP, TRPS1, CDH11, NGEF, SLC2A8, ATP2A2, KPRP, TMEM51, CCRL2, FOXP1, SLC7A8, SPOCK2, ARHGEF10L, ITPKB, PRKCE, DNAH17, TELO2, CEL, PDE3A, ALAD, BCL11A, PRXL2A, CLDN4, PRDM1, CREB3L2, GASK1B, DIP2C, SDK1, EDAR, ABLIM1, GMDS, NKPD1, TRIM8, ATP10D, PGM2, SH3RF1, PLEKHH2, CCM2, CDHR2, PFKP, CAB39, PUM1, MAML3, LMNB2, CLASP1, SLC6A15, NDST1, WDFY1, CCNI2, EDIL3, PARD3, PC, TCF25, ACP5, TPCN1, SOS1, PIGL, NUAK1, MOV10, RAB20, FGF1, ISG20, NXN, SLC25A20, GPBAR1, CUX1, ARHGEF1, HNF1B, COL4A2, VILL, ZSWIM7, CAST, EN1, ELAPOR1, EDEM3, BCAS3, ANKRD11, NEBL, CREB3L1, TJP3, HOXC11, ALOX12, NRG1, TMEM131, CDH2, ANXA13, HGD, UNKL, PFKFB3, ABHD16A, FAM234A, FZD5, ANKRD40CL, PROCR, ITGA2, TOLLIP, ACSF3, BTNL8, SH2D3A, BCL2L1, MAX, CAP2, TNC, THADA, TFAP2A, MAST4, PLXNB2, PRSS3, STON2, SEC14L1, RBMS1, PHLDB3, IL1R2, TACC2, HNF4A, MSC, SLC44A3, BCAS4, PKD1, EPS8L3, CAPN12, AMPD2, AKR7L, ZDHHC11, SLC22A23, ANXA4, EGFR, AJAP1, WNT7A, NR2F6, MYH9, GRAMD1A, TUSC3, PPARGC1B, TMEM79, CD2AP, SLC44A4, PRAG1, PRKAR1B, VWA1, JAM2, POLR2G, TRIM15, ST6GALNAC4, TMEM131L, ST18, ZNF608, EDEM1, LYZ, BDH1, SCRN2, ENAH, ZC3H3, SERGEF, MGAT5B, TBX4, SLC25A47, WWTR1, DMTN, ST14, ARHGAP26, CDHR1, RAB11FIP3, FBP1, EN2, ARSJ, SLC12A7, TMEM184A, CDYL, PDPN, GPHRB, VAC14, MSI2, STK31, CHST3, DNAJC7, SEL1L, IL36R, AKR1B10, ERICH1, HOXA3, TGFBR2, COL5A1, WNT5A, ARHGAP25, HECW1, SEMA6A, TLL1, PRDM16, TRAK1, SPATS2L, DMAP1, OSBP, TRPM1, NCEH1, RTP1, GCSAM, ZFTA, POU3F1, TMED6, DLG5, ADAMTS2, PPP4C, ACTN1, TANGO6, RIPK3, ACOX1, RBM19, LRTOMT, NOTCH1, ADAP1, ST6GALNAC1, SH3PXD2B, RNF115, TOM1L2, UST, GSAP, PRR15L, EBF3, CHD9, STN1, RAB4A, WNT3A, SORBS2, TP53INP2, TMTC1, OR13J1, CDC42EP1, SLC22A2, TCF4, CDC42EP3, TBCE, LAMA5, TRAK2, KRT5, PRDM2, ATP6V0A2, DDR2, MAD1L1, NISCH, ST3GAL1, ARRB2, HDAC1, CHLSN, TSNARE1, WWOX, CERK, CMIP, FLRT2, RIMKLB, DOK4, CDH4, BPTF, DSCAM, RAB11FIP1, GTF2I, REV1, WHAMM, CERS3, CORO1C, TENM2, C9orf50, FBN2, EFCAB11, GBP6, C6orf89, C12orf71, RBM47, ZNF672, TWSG1, SSBP3, OVOL1, CORO2A, DUOX1, PLD5, EPN1, STAT6, UGGT1, TIFA, NPR3, GRAMD2B, KCNK10, SGK2, APLP2, COL23A1, CDH3, ITPKA, LEAP2, RAMP1, CADPS2, TRAF3IP2, CPQ, HIGD1A, PDLIM4, SPTBN1, CIDEC, USP3, OCIAD2, COL9A2, MACROH2A2, RGS20, LRRC41, PCDH1, CEP19, PRKAG2, MYO16, ELOVL6, SPMIP3, PLPP1, MAP2K5, VEGFC, TWIST1, CLEC11A, FHL2, SPRED2, NOS1AP, CASS4, ST6GAL2, MAP4, LIFR, SERPINE2, MED27, DHCR24, CLIC1, BCAR3, TANC1, ADAM23, RXRA, RRP15, MTMR11, TP53AIP1, LGALS3, LIMA1, GNB4, EFS, CLCN5, ZNF3, MET, HECTD4, HMGA2, RALGAPA2, TSHZ3, DMRT1, GSDME, TMEM86B, CD81, WNT4, BNIP3, EDARADD, MYO10, BTBD3, AKAP13, MAP3K20, SLC35D4, PXN, LRP5, TMEM117, SBF2, BANF2, KAT6A, CCDC18, ABCC1, LMTK2, C1orf52, HS3ST4, ZBTB17, RAB7A, CTBP1, TP73, INAVA, ABLIM2, KRABD3, ADAM12, HOXA10, CDHR5, LPIN2, PLXDC2, SKI, ARHGEF16, FGD6, GDNF, MBP, RASGRF1, ZSCAN2, WAC, SLC8A3, DAPK3, FAM228A, ADAMTS1, VIL1, CA5A, CTBP2, LYG1, MSL1, PLEKHH1, AP2A2, GUCY1A2, CELSR1, LRCH3, TBC1D16, SLC37A4, MBNL1, LASP1, PPP1R14D, DSC3, CAMK2G, TULP4, PDGFA, FOXK1, USP24, GLI3, MRPL44, ATF6B, ZNF385A, CTNNBIP1, BNC1, FOXN3, ELOVL5, MRPS23, ATP11A, PPFIBP2, RYBP, UCP3, NDRG4, CCDC88C, ERG, ADGRG2, ESPN, ADARB2, ANXA11, NR0B2, TGOLN2, HOXA6, MAP4K4, SMOC1, MPZL1, ZMIZ1, GFOD1, MRM3, PCCA, PKP1, NPFFR1, RPTOR, GPR153, NRP2, MERTK, HOXD8, KCNK7, COBL, CLDN7, RGMA, SNN, MNX1, GABRE, TNS3, MSS51, INSM2, FOXD3, ZCCHC14, NELL2, ATXN7L1, TM4SF20, RAPGEF5, ADAMTS3, LIMD1, PIWIL4, ST8SIA1, GRAMD1B, PBX3, ERN1, HK1, TLN2, MCC, GSE1, LLGL2, SDCCAG8, KCNB1, DUSP7, SOBP, NEFL, SOX18, USP10, FOXE1, S100A2, ARHGAP27, POLR3E, SLC7A9, DCUN1D2, DGKZ, WWP1, EVC, ELF3, NOL10, KIAA1217, CCHCR1, MGAT1, KIF13A, SMAD6, ELOVL4, SFRP1, ARHGAP1, DNMT3A, ZFP64, JARID2, EHMT1, SLC45A3, SLC45A4, NHSL1, PXMP2, AHDC1, SPIDR, MEIS1, AIG1, PIEZO1, HSD17B2, GOLIM4, VAX1, TBCD, PDK2, PXDN, TICAM1, ASAP2, BRDT, PRKDC, RPH3AL, PTPRN2, UNC5CL, SYCE1L, MICAL2, RGS7, PEX14, KCNMB2, DNASE1L3, HSF1, HOXD13, DBP, TMEM184B, BFAR, MYH11, ANO1, TMEM63A, ADH6, DST, SH3PXD2A, CARD14, BAIAP2L2, PRAM1, NECTIN1, KLHL35, ZBTB4, SLC40A1, PRKCA, ME3, MTCL1, AHRR, SOX15, EHHADH, C3orf52, DOK1, INPP4A, LYN, IFT140, PLS1, CRADD, PAK6, SCG5, RASA3, PA2G4, RXRB, WDFY3, NUP62CL, STARD4, PTK7, SERPINE1, STK24, KLHDC2, WDFY2, WWC1, MACROH2A1, B4GALT7, ZEB2, CRYL1, KCTD1, EPHX1, NAV2, FMNL2, ZHX2, CYSTM1, SPART, FAM234B, SLC22A17, LMO7, TINAG, STARD13, DRC8, RGL2, CPEB1, NSMCE1, PTPN3, MICALL2, TTC12, DSC2, SH3BP4, ACHE, EXOC3, FAT1, CACNG1, FAM8A1, CAPN15, EXT1, ZBTB38, GRM8, PANX1, SPSB1, ANK3, CRYGC, DEAF1, IRX4, ACOT7, PDZK1, CDR2, YPEL4, DAB2IP, SNRPA, QSOX1, TCF7L2, MYLK, CDKAL1, CFAP251, AREL1, AGFG2, TGM1, IQCE, SH3GL3, GATA6, GRTP1, MGRN1, RNF170, NEFM, RAP1GAP2, IQSEC3, VWC2, ABTB3, SCOC, HOXD11, SUFU, GHR, SLC6A11, SFMBT2, DCLK1

Column: pgen.1006938.s006.xlsx-LUAD_vs_LUSC_Diff_Methylation-Gene_Symbol
Caption: and LUSC, with 346 CpG sites in common between the comparisons (S2B Fig and **S2 File**)  ADC versus SCC differential DNA methylation data.(XLSX)  Click here for additional data file
Genes (696): CACNG4, MEF2C, ZDHHC21, MEI1, CEP19, ACOX3, ALK, CPEB1, EMC3, NTN4, SEC14L1, CIDEA, INSM2, MAP1LC3B2, KLF16, RMP64, KIAA0513, UBE2QL1, TMEM184B, MAST4, ADCK5, MAML3, TOLLIP, FAM228A, NT5E, TWSG1, SNX25, BTG3, PGAM1, DENND2A, PEX14, TTC12, UTRN, SMURF1, ANKUB1, MYO1D, CNN3, HECW2, ABLIM2, ZHX2, DPP10, ADSS1, SGK1, MGAT5, SECTM1, KCNQ1, RASSF5, RASA3, WHAMM, PLEKHH3, PRKAG2, ANXA13, GPR155, STON2, ITGB8, ABR, RAB40C, TGFB1I1, MBP, HSF1, BPIFA1, DGLUCY, ACTN2, MACF1, DSC3, FANCC, MYH15, COL5A2, BRDT, KIF25, DOCK1, PCBP2, VWA3B, KALRN, TXLNB, SLC6A3, MICALL2, PARP15, AKR1B10, TMEM40, TEX14, KIAA1549L, FOXN3, FBXW4, ARID5A, AP2A2, EBF3, SEZ6, SELENBP1, F7, APBB1IP, DNMT3A, CCM2, STIM1, AGAP1, MMP13, CYTH3, FAM168A, TECTA, INSM1, GBF1, PIWIL4, IRX4, PARD3, DOCK2, FAIM2, FBP1, ATPSCKMT, EHHADH, BNC1, PARP10, LCLAT1, CSMD2, VAC14, WWC3, SH3BP4, THOC7, CDYL, GPR37L1, OSBPL10, KRT72, ZBTB38, ANO1, TRAF3IP2, PUF60, NCAM1, ANKRD22, ACAP3, DDAH1, ALB, CHST4, FOXK1, DQX1, SYT7, ITPRIP, HOXB3, MSN, SOBP, IL36R, NEBL, ARHGAP25, TENM4, SOST, BNIP3, TMEM132D, SPATA46, PLXDC1, GPD1L, HOPX, ANKRD11, FAM110B, GMDS, MYOF, ARHGEF16, HCN2, DEDD2, RGL1, KLHL35, TMEM117, DLG2, PALD1, POU6F2, ZNRF2, KRT4, SP1, PLEKHG5, TGM1, SPRING1, SLC7A8, LMO3, RAMP3, WNT5B, MTCL1, ZNF518B, SLCO1A2, SERTAD2, PLXNC1, GSAP, JDP2, SSBP3, XAB2, CUX1, TTF2, PRKCA, AGR2, LRP5, NSF, COXFA4L2, SACK1A, HK1, ANK1, CELSR1, AJAP1, TBXAS1, DAAM2, KLF11, RGL3, BANF2, PAK1, GLI3, CARD14, CRYL1, BACH2, PPL, CPLX1, FOXE1, CSF2, WDR37, FOXC2, TOP1MT, DLX1, AIG1, CSTA, CAVIN2, PDAP1, LIMA1, DKK2, BCL11B, AOAH, GPC1, JAKMIP2, ST18, SMAD7, CFAP20, CADPS2, KIAA1217, SLC9A2, THADA, NRARP, ADGRD1, SPIDR, PCDH19, GCSAML, PRDM2, SDK1, GNAI1, CMIP, CNGA3, C12orf56, PLA2G12B, RBM19, SYNGAP1, FMNL2, DSCAML1, RXRA, BICDL2, LAMB1, KCTD1, SLC29A4, CTBP1, CMBL, JPT1, MYLK, IGF2BP1, SOSTDC1, SRPRB, AGTR1, SNN, USP40, LRIG1, TK1, RAMP1, LGALSL, CAMTA1, CLASP1, CREB5, CHLSN, FBXO34, DST, LMTK1, FZD5, TSNARE1, RUNX2, PPP1R18, PRKCZ, PTPN14, P2RX7, SCFD2, ME3, MSC, IRX2, ARL2BP, DRD2, SYNDIG1L, GLI2, SRGAP3, POU2AF1, TAMALIN, HMGA2, LHX1, VANGL2, LRP11, DNAH5, GSC2, WDR27, CALCRL, AFF2, TRERF1, GPRC5B, AATF, GCSAM, NXN, RBFOX3, ACBD4, SLC30A10, NKX2-1, DGKZ, BABAM2, KCNT1, INPP1, GRB2, SNX10, OR14J1, PFKFB2, PAX6, LNX1, LRP12, RAPGEFL1, CCDC93, PRDM16, PRKAR1B, BDKRB1, HNRNPR, CILK1, PLEKHH2, MYO16, MUC5B, ACOXL, VWC2, PDGFRL, SORCS2, ACACA, MPPED2, LMO7, ROPN1L, CD8B, DPYSL5, SCRT2, CCN1, DPPA2, SLC34A2, NUDT10, TPH2, CXCR2, FNDC3B, CDH3, SIPA1, PON2, MTA2, ACSBG2, GAS2L1, MPPED1, BRSK2, SAMD12, GDNF, MYO1G, DSC2, PRKDC, SLC16A11, SNCA, KRI1, LRRC8D, RIMS1, FAM53A, SLC44A4, IL1B, LGSN, TMED6, MFHAS1, DNM3, PDIA5, CCDC12, CREB3L2, NUP210L, KLHL29, ST3GAL3, NPTN, NCEH1, RFLNA, RAB11FIP4, OXNAD1, ADGRL1, GPR39, WWTR1, STX6, TACC1, ZIC5, STAT5A, GLO1, AOPEP, RTP1, SFRP2, TMEM131, MUC1, SMOC2, SLC45A4, HECA, SHROOM3, SLC4A4, NFIX, SLITRK3, HDAC4, TBC1D24, DAB2IP, ZMIZ1, KCNS2, HNF1B, CELF2, LPIN2, TRAK1, CAMK2B, SFSWAP, WWOX, DEAF1, KCNMB2, NR2E1, FNDC11, GCNT2, CA5A, STK39, KRT24, CTNND2, BLCAP, MYBPC3, TRAM2, GARNL3, PDGFA, ELOVL2, SORBS2, COL4A2, GALNT2, DKK4, EPHX3, EGFR, EML6, ZDHHC1, SPSB1, USP36, TP73, EPGN, ZNF672, HOXA1, ARHGAP1, TP63, NOS1AP, SPMIP3, EVA1A, WIPI2, ZNF827, WNT6, ZBTB20, MAST3, NOD1, PREX1, ARHGAP26, PPP2R2B, QTGAL, LAMA5, BMPER, PAX7, ZNF318, RALGAPA2, SDK2, CCND2, DIP2C, RNF216, KRT7, HOXA10, MFSD6, KCTD10, CRACDL, LRTOMT, KNDC1, PCYT1B, ARV1, TRPS1, CRCT1, PBX1, GOLPH3, FRAS1, HECTD4, SNED1, FASTKD4, EIPR1, TXNRD2, CACNG1, POLR3E, SPG21, PLA2G4E, XXYLT1, IL23A, ST6GALNAC4, PLEKHA7, DCPS, IQSEC3, PPM1H, ZSCAN10, DYSF, SLC2A5, EDEM1, B4GALNT1, HORMAD2, KCNC2, CPA2, NID1, ST6GALNAC1, CAPN12, NAV1, SOS1, LTBP4, ATXN7L1, MYO1B, ZNF282, FBN2, CREBBP, FMN2, LRP4, NRXN1, PRKX, CLIC6, ATP10D, SPP1, DNAH2, PRICKLE3, PDZD2, LPAR3, CORO1C, KRT5, CPNE2, ADARB2, TAF1B, BFAR, MGAT1, CCDC18, MRC2, ERICH1, MRM3, EXOC3, CEL, TCF7L2, RBPMS, ZFHX3, SLC9A3, TTBK1, ARHGAP33, PTPRN2, EDAR, TM4SF19, LAMA1, TTLL11, GALNT7, ABCC1, RUNX3, LGALS7B, PRKCB, EBF1, SACK1C, PPFIA3, SYT10, CPNE4, THSD1, PTPN3, PDE4D, FRMD6, PLEKHA6, COL18A1, TGFBI, TULP4, RGS12, PTPRG, SLC12A8, SBF2, FARP1, CYTH1, PACS2, EN1, ASCL2, PACRG, NFIA, ZNF385A, SKI, NKX2-3, SMAD3, KCNK7, ATP11A, KCNH4, LPP, KIF26B, CHST12, CCDC50, TBCD, SPRR2F, AXIN2, FAXC, MRPS28, FUOM, NPC2, NIBAN1, MET, GAS1, TFAP2A, H3C2, ITPR3, CPAMD8, CALML3, UVRAG, ASPSCR1, GRB10, ASXL1, RAI1, TENM2, ARHGEF1, TRIP13, CD81, TRIM29, MECOM, IQCJ, FHL2, KIF13A, UNKL, RERE, PRAM1, TWIST1, SLC6A6, CHKA, ACHE, ADAMTS17, MGRN1, ASAP2, TFAP2D, FXYD3, PRSS27, BMP5, NALF1, MAX, ACSL5, CACHD1, GRHL2, MN1, ESYT3, ZFP64, MYO10, CASZ1, AFF3, PALM3, SEC14L3, ITPKB, VOPP1, RRP15, MYT1L, ZCCHC14, CPLX2, CDK5RAP1, IRS1, BCAS3, STAT6, HOXA3, SHANK2, LRRC28, DENND2D, GJB2, TPM3, CACNA2D2, SLX4, EXT1, SGMS1, AHRR, MEIS1, NXPH4, FSIP1, GSTO1, AKAP13, NAV2, PLCH1, BCAS4, ARMC9, MAP3K20, BICD2, SPRR2D, TOM1L2, CUL1, RIMS2, NHSL1, SH3PXD2A, MAD1L1, UNC79, ARSJ, HOXA13, MKLN1, MYCBP2, SEMA6C, LGR4, LLGL2, EYA2, SLC6A15, DSG3
